Paper: PMC12149408
Gene lists read by software from the paper's tables and supplementary files (Rummagene). Names were converted to human gene symbols, whatever the organism studied; row order is not kept.

Column: NIHMS2085628-supplement-1.pdf-3-Gene
Genes (18): MT-CYB, XAF1, IFIT1, MT-ND6, IFIT2, OAS2, C2, IFNB1, MX2, OASL, MT-ND4, MX1, SLIRP, MT-ND5, TOMM5, IFIT3, TOMM7, MT-ND1

Column: NIHMS2085628-supplement-1.pdf-4-ISG20
Genes (19): ISG15, TLR3, MUC7, SP100, IFIH1, AMY1A, NFKBIA, OAS3, IRF2, IFI6, IRF1, IRF3, STAT1, USP18, AQP5, IFITM1, IFI27, OAS1, IRF7

Column: NIHMS2085628-supplement-1.pdf-6-Gene
Genes (7): GAPDH, MT-ND6, MT-ND1, ACTB, MT-ND5, MT-ND4, MT-CYB
